Paper: PMC6642217
Gene lists read by software from the paper's tables and supplementary files (Rummagene). Names were converted to human gene symbols, whatever the organism studied; row order is not kept.

Column: 41419_2019_1793_MOESM3_ESM.xlsx-Sheet1-Unnamed_1
Caption: 333 and 355 genes was downregulated in Ty-82 cells treated with this compound for **1**  Supplementary Table S1
Genes (286): SGMS1, SLC12A8, ZNF614, PTDSS1, WIZ, ABL1, TNRC6A, MROH2B, PLEKHB2, ZBTB1, CHUK, ZNF839, APOOL, AGAP5, PCDHGA10, ALDH1L2, PTGES3, PTGER4, MYBBP1A, HNRNPR, ADGRL2, IFIT3, IFIT1, KCNJ2, TMEM41A, CD276, LTN1, RTKN2, PPP4R3B, PDIA2, UBE2Z, DHX35, DSC1, WDR48, ANKMY1, ITGB1, PPRC1, GTF3C2, DSG3, UGT2B4, MTHFD2, COPS7B, MYC, PTPRU, MRPS35, TYSND1, GOLGA3, ALKBH1, MSH5, PHF12, SPATS2L, NUPR1, AGFG1, HIPK2, METTL15, MFSD6, SETD5, CPD, ZC3H6, BFAR, HMGB1, GLRA3, CAND2, TCF7L2, PTPN3, PACS1, ZBTB7B, CHD8, PCDHAC2, PCMTD2, GEMIN4, HMG20A, AMOTL2, CLASP2, RHOBTB1, RPS6KB1, TLCD3A, TRIM52, RAB40C, SKA1, FBXL19, SCML2, MSANTD4, RYR1, ANKRD13A, TRMT10A, RAB1A, ARHGEF10L, CCNC, DAG1, KRT13, DSG1, NFKB1, ESCO1, IDO1, TMEM231, ELF2, KRT28, ARHGEF4, HELT, HYOU1, SNRNP27, HIPK3, PPP6R3, LRATD2, CDK18, SYVN1, DKC1, VCAN, MCM4, ALX1, NUSAP1, PEX19, CLDN8, NAA16, ZNF142, MRPL30, YIPF5, INPPL1, CSNK2A1, ARHGAP31, FEZ2, PLCH1, SIRAL2, BRCC3, PAN2, SALL2, POLR1A, INTS3, KRT24, ZNF532, ZMYND8, CD109, TMEM38B, NFXL1, STAG1, SLC7A8, ZNF45, BTBD10, JAG1, ZNF613, SSX2IP, ZBTB38, ZNF134, PAN3, JAG2, MANSC1, ZNF445, NF1, SLFN13, USP46, FBF1, NSD1, OCRL, WEE1, UCP1, EGR2, TRMT2B, FZD6, NOLC1, ATXN7, STAT1, MANSC4, LIPA, KRT10, SPATS1, SORD, PIGW, MSI2, SMC1B, ATG10, DDX42, HARS2, ARHGAP35, S100PBP, NR1D2, SVIL, MANEAL, SLC19A2, TNXB, PHF2, DYRK2, F11R, FKRP, ASS1, EFHC2, ZPR1, PPAN-P2RY11, RHNO1, NSUN2, TCHP, TMEM135, SCAMP5, CXXC5, ARF1, SOX9, ZFR, CTTN, ZKSCAN1, GET1, CLTC, TRMT6, OLIG3, CREB1, RAD23A, TYRP1, RNF43, ZNF462, SACK1H, MLKL, EPHA2, ZNF564, CLCN7, BAZ1B, PIP5K1A, FAN1, ZNF324B, NEIL1, CDC42EP3, PLD6, SUCLG2, RNF44, KRT26, FAM184B, MGA, BHLHE40, ADH1A, LRCH3, RBM3, BNC2, EDEM3, PDCD4, AMOT, TRIM4, WWP2, MTMR2, RBM12B, KCTD20, DPP4, SDCCAG8, SPECC1L, NT5C2, TRAPPC5, C6, ADSS2, RASSF9, CNTLN, AFDN, LRRIQ1, PLEKHG4, RGS11, CLGN, ZBTB49, RETREG1, WDR31, MAML3, MAEA, CA1, ESYT2, C5orf24, SPTBN2, AMPD2, MGRN1, BBS4, TOP2B, RHOT1, DTL, MX1, SLC25A24, SMARCC2, ARMCX5, MGAT3, TMEM26, TMEM267, TEAD3, CLCN5, ZFX, IST1, PDE8B, TENT2, NCK2, IFIT2, TMEM184C, ZBTB18, SERPINF1, MATR3

Column: 41419_2019_1793_MOESM5_ESM.xlsx-Sheet1-Unnamed_1
Caption: inhibitory activity6. Its RNA profiling assayed by RNA sequencing (RNA-seq) showed that expression of **3**  Supplementary Table S3
Genes (57): MANSC4, MYC, TRMT10A, SUCLG2, CCNC, RHNO1, ZNF445, ARHGEF10L, TYRP1, ARMCX5, CNTLN, MATR3, ALX1, FAM184B, SOX9, NR1D2, MRPL30, IFIT1, HMG20A, RYR1, PTGER4, ATG10, ZMYND8, GLRA3, IFIT3, PAN3, TMEM231, ATXN7, TNXB, ZNF564, UCP1, KCTD20, MLKL, BAZ1B, PDIA2, ZBTB38, TENT2, EGR2, SNRNP27, C5orf24, ZFR, C6, FKRP, EFHC2, IDO1, LRATD2, CSNK2A1, HELT, KRT26, JAG1, SMC1B, MROH2B, APOOL, RHOBTB1, DSG1, MANSC1, TRIM52

Column: 41419_2019_1793_MOESM4_ESM.xlsx-Sheet1-Unnamed_1
Caption: RNA sequencing (RNA-seq) showed that expression of 333 and 355 genes was downregulated in Ty-8**2**  Supplementary Table S2
Genes (308): NIPSNAP2, ARFIP1, RSL24D1, C7, ZNF564, EGR2, SNAP25, RRS1, HMMR, GNE, SCRG1, TMEM231, TIMM9, ZNF639, NT5DC3, RHOBTB1, CARD6, DSG1, PIBF1, MIB1, G2E3, ERI1, SELENOI, BCAT1, HMG20A, KCNG3, RCHY1, MORF4L2, NAA15, BZW1, PNMA3, RNF4, UCP1, ADAT2, ZFP69B, TRIM52, RYR1, ANAPC13, CLDN17, TCEAL9, TSPAN19, SLC6A15, COA6, ZNF445, PAN3, CERS2, MANSC1, TMX2, PARPBP, HELT, HSPA9, ZNHIT6, PRKAA1, UTP18, SRP9, CCNC, BCAS2, ARMCX5, ERC1, GTPBP4, MZT1, DEK, ZNF354A, DNAJB14, ENG, CAMKV, TRAF3, IFRD2, XPOT, PAX6, EFHC2, AASDHPPT, PRMT3, GOLM2, SNURF, GTF3C6, APOOL, CCNT2, GPRASP3, LIN9, DEPDC1, SH2D2A, IL17RE, ARHGEF10L, TMX3, PTGER4, NUP54, ARRDC4, CEP350, LRFN4, HIPK1, ALX1, EPS15, ZNF678, DNAJC16, CLIC4, UTP15, MAOB, CTXN1, MLKL, LRRC40, RNF24, PRR7, DCUN1D4, NT5C3A, ZNF195, ARL8B, CTNND1, SPAST, ZMYND8, FNTA, NCOR2, DRC4, CCDC85A, ANP32E, SPRTN, CPNE7, RSBN1L, SNRK, RHNO1, TXNDC9, GFPT1, PPP4R2, ABITRAM, HNRNPD, NRSN2, CDK2AP1, CCDC51, ATXN7, DFFB, C6, GOLT1B, ALKBH8, CYCS, TFR2, GAL, DCTPP1, LRRC8D, ADD3, HK2, ZNF793, ARHGEF12, AK6, MKI67, PLCB2, TYRP1, NDC80, IFIT1, SYNCRIP, AUNIP, WDR43, FAR2, ZNF326, ARHGDIG, DYSF, RPE, MARVELD2, CSNK2A1, ZMYM1, KIF14, KCTD20, GPRASP2, KRT26, BAZ1B, MAK16, SCML1, EIF3J, RAD21, GGACT, STX16, SCOC, RCAN3, NR1D2, MATR3, DDX19A, IFIT3, SOX9, CLDN12, ZFR, CXADR, FAR1, ANP32A, UCHL5, PLPPR3, MYC, DHFR2, HPDL, FKBP5, CNTLN, CCPG1, ADM2, NKRF, SNRNP27, AEN, IER3IP1, TRMT10A, SMC1B, MROH2B, ZNF569, TAFA4, ATF7IP2, NARS1, TGFBR1, TCEAL5, USP1, TCEAL8, GTF2H3, IARS1, VWCE, EXOC5, RASA2, KRTAP13-2, GLRA3, MID1IP1, PDIA2, TRIM59, CCDC86, MRPL30, BEX4, GAREM2, TNXB, FAM3C, ASPNAT, FAM217B, PNO1, ADRA2C, DCUN1D5, SLC16A1, FKRP, RAB5A, TNS3, TRIM47, TMPO, EPHA8, C1QL2, EPCAM, TNFAIP3, ITGAV, ATAD2, DUSP2, ARHGAP22, TENT2, DCTN5, SLC30A6, EIF4E, KLF5, BLTP3A, SLC7A5, ASF1A, METAP1D, COA7, PHF21B, IDO1, ZBTB38, ECT2, CDK1, NEDD1, NOP16, LTV1, NMI, FRS2, DDX18, PRPF40A, NDP, PERP, ATG10, UBFD1, LYAR, ZFP30, WNT7B, ROCK1, ERAP2, RAPGEF5, NAA50, MRPS34, MANSC4, CFLAR, YTHDC2, PSKH2, PRKCI, CDC42EP1, ODAD4, POLR1B, MRTFB, SUCLG2, KNSTRN, TERF2IP, FAM184B, CTH, HORMAD1, ZNF407, TET2, PSMD14, KRT27, NEDD4, C3, ABCE1, TGFBRAP1, SMG7, SLC38A5, CCDC91, CEP170, TCEAL7, JAG1, C5orf24, OTUD6B, LRATD2, NOL10
